Paper: PMC9015288
Source: Rummagene, which extracts columns of genes from supplementary tables. Genes are given as human symbols even where the study used another organism, and not in the table's order.

Column: mmc1.docx-2-Protein
Caption: Supplementary Material
Genes (7): CD68 IL6 ITGB3 PTPRC CD8A CD4 PECAM1
